Paper: PMC6681963
Source: Rummagene, which extracts columns of genes from supplementary tables. Genes are given as human symbols even where the study used another organism, and not in the table's order.

Column: pone.0220531.s001.docx-0-Unnamed_0
Caption: The correlations between the different biomarkers are presented in **S1 Table**  Correlations between different biomarkers important for CVD in 71 patients with early RA and in 40 age and sex-matched controls evaluated at both baseline (T0) and after 5 years (T5).(DOCX)  Click here for additional data file
Genes (5): MPO, ICAM1, ENG, TNFRSF1A, IL6
